Paper: PMC6610326
Source: Rummagene, which extracts columns of genes from supplementary tables. Genes are given as human symbols even where the study used another organism, and not in the table's order.

Column: Data_Sheet_1.docx-0-Gene
Caption: et al., 2018 and these genetic mutations cause ALS in a mostly autosomal-dominant manner (**Supplementary Table 1**)  Click here for additional data file
Genes (24): ANG, ATXN2, C9orf72, CCNF, CFAP410, CHCHD10, DAO, DCTN1, FUS, MATR3, MOBP, NEFH, NEK1, OPTN, PFN1, SCFD1, SOD1, TAF15, TARDBP, TBK1, TUBA4A, UBQLN2, VAPB, VCP
